Paper: PMC6796883
Gene lists read by software from the paper's tables and supplementary files (Rummagene). Names were converted to human gene symbols, whatever the organism studied; row order is not kept.

Column: 41421_2019_103_MOESM2_ESM.xlsx-Sheet1-Proteins
Caption: binding KDs are noted at micromole level in the panel. See also Supplementary Table **S1;**  Supplemental Table S1
Genes (5): SIRT6, SIRT3, SIRT2, SIRT1, SIRT5
